Paper: PMC11186105
Gene lists read by software from the paper's tables and supplementary files (Rummagene). Names were converted to human gene symbols, whatever the organism studied; row order is not kept.

Column: 12891_2024_Article_7571.nxml-Table_4-Figure
Genes (8): FAU, HTR1E, RPS24, RPS25, RPS26, RPS27, RPS28, RPS29
